Paper: PMC9973416
Source: Rummagene, which extracts columns of genes from supplementary tables. Genes are given as human symbols even where the study used another organism, and not in the table's order.

Column: crc-22-0340-s06.xlsx-Supplementary_Table_S1-Supplementary_Table_S1_RNASeq_of_RPTEC_treated_with_pevonedistat
Caption: of 0.0003 to determine significance. Differentially expressed genes following pevonedistat treatment are presented in **Supplementary Table S1**  Genes altered by 2 fold change or more by pevonedistat treatment  Click here for additional data file
Genes (2380): AADAT ABAT ABCA2 ABCA3 ABCA7 ABCA9 ABCB10 ABCB6 ABCB9 ABCC4 ABCE1 ABHD4 ABI3 ABR ACACB ACAD10 ACAD8 ACADL ACADM ACBD7 ACKR3 ACMSD ACOT1 ACOT12 ACOT4 ACSM3 ACSM5 ACSS1 ACTL6A ACVRL1 ACYP2 ADA ADAM22 ADAM28 ADAM8 ADAMTS15 ADAMTS16 ADAMTS17 ADAMTS18 ADAMTS2 ADAMTS9 ADAP1 ADCK1 ADCY5 ADCYAP1 ADGRA2 ADGRE2 ADGRF1 ADGRF4 ADGRL1 ADGRL4 ADHFE1 ADIRF ADM ADPRHL1 ADRB1 ADRB2 AEBP1 AFDN AFF2 AFF3 AFP AIF1L AKNA AKR1B10 AKR1C1 AKR1C2 AKR1C3 ALDH1A1 ALDH1A3 ALDH3A1 ALG10 ALG10B ALG13 ALOX15B ALPK1 ALPK2 ALPK3 ALPL AMACR AMMECR1 AMOT AMT AMTN ANG ANGPT1 ANGPTL4 ANKRD1 ANKRD29 ANKRD34A ANKRD34B ANKRD44 ANKZF1 ANLN ANO1 ANP32A ANP32E ANXA10 ANXA4 ANXA8 ANXA8L1 AOC2 APBA1 APCDD1L APLF APLN APLP1 APOBEC3A APOBEC3B APOL3 APOL6 AQP1 AQP11 AQP3 AQP4 ARGLU1 ARHGAP11A ARHGAP11B ARHGAP19 ARHGAP24 ARHGAP26 ARHGAP28 ARHGAP33 ARHGDIB ARHGEF16 ARHGEF25 ARHGEF33 ARHGEF4 ARHGEF9 ARL13B ARL4D ARL6IP1 ARL6IP5 ARL6IP6 ARMCX5 ARMCX5-GPRASP2 ARNT2 ARPC4-TTLL3 ARPIN ARRDC4 ARSD ARSL ART5 ARTN ARVCF ASAH2 ASAP2 ASAP3 ASB9 ASF1B ASPM ASPNAT ASPRV1 ASXL3 ATAD2 ATAD5 ATF3 ATG4D ATOH8 ATOX1 ATP12A ATP5MF-PTCD1 ATP6V0D2 ATP8A2 ATP8B3 ATPSCKMT AUNIP AURKA AURKB AVPI1 AVPR2 AZIN2 B3GALT1 B3GALT4 B3GALT5 B3GAT1 B3GNT3 B3GNT9 B4GALNT4 B4GAT1 BAIAP3 BARD1 BATF2 BATF3 BBC3 BCL2A1 BCL2L12 BCL2L2-PABPN1 BCO1 BCOR BDNF BEAN1 BEND3 BEST1 BEST3 BEX1 BEX2 BFSP1 BGN BHMT2 BICDL1 BIRC3 BIRC5 BLM BLNK BLOC1S5 BMF BMI1 BMP8B BNIPL BORA BORCS8-MEF2B BRCA1 BRCA2 BRF2 BRI3BP BRIP1 BRME1 BTD BTG2 BUB1 BUB1B C10orf143 C12orf76 C17orf107 C18orf54 C1GALT1C1L C1QTNF6 C1R C1RL C21orf58 C21orf91 C22orf23 C2CD4A C2CD5 C2orf72 C3 C4orf33 C4orf46 C5 C5orf34 C5orf46 C8orf34 C8orf48 CA11 CA13 CA2 CABYR CACNA1H CACNB4 CADPS2 CALB1 CALB2 CALCRL CAMK1 CAMK2D CAMK4 CAMLG CAPN14 CAPN3 CAPN8 CARD16 CARF CARMIL1 CASP1 CASP8AP2 CASR CATSPER1 CATSPERQ CAVIN3 CBX2 CBX5 CC2D2A CCBE1 CCDC110 CCDC136 CCDC138 CCDC148 CCDC15 CCDC150 CCDC152 CCDC18 CCDC180 CCDC198 CCDC3 CCDC77 CCDC78 CCDC85A CCDC88B CCK CCKAR CCL2 CCL26 CCL7 CCN2 CCNA2 CCNB1 CCNB1IP1 CCNB2 CCNE2 CCNF CCR2 CCR8 CCRL2 CCT6B CD14 CD177 CD1D CD274 CD302 CD40 CD47 CD55 CD68 CD69 CD74 CD83 CD96 CDC14A CDC20 CDC25B CDC25C CDC45 CDC50B CDC6 CDC7 CDCA2 CDCA3 CDCA5 CDCA7 CDCA8 CDH10 CDH16 CDIP1 CDK1 CDK18 CDK2 CDKN1A CDKN2C CDKN3 CDO1 CDSN CDT1 CEACAM1 CEACAM19 CEACAM6 CELSR1 CENPA CENPE CENPF CENPH CENPI CENPK CENPL CENPM CENPN CENPO CENPP CENPQ CENPU CENPW CEP128 CEP135 CEP15 CEP162 CEP55 CERS1 CERS5 CES2 CES3 CES4A CFAP263 CFAP44 CFAP46 CFAP58 CFAP96 CFB CFI CFTR CGN CHAC2 CHAF1A CHAF1B CHAMP1 CHEK1 CHGA CHGB CHL1 CHN2 CHRD CHRM3 CHRNA1 CHRNA5 CHST9 CHSY3 CHTF18 CHURC1-FNTB CIART CIDEA CIMAP1B CIP2A CIT CITED2 CKAP2 CKAP2L CKS1B CKS2 CLCA2 CLCN4 CLDN10 CLDN11 CLDN14 CLDN15 CLDN2 CLDN3 CLEC4E CLIC5 CLIC6 CLIP3 CLK3 CLMN CLSPN CLTCL1 CLYBL CMBL CMKLR1 CMPK2 CMSS1 CMTR2 CMYA5 CNN1 CNTLN CNTN6 CNTNAP2 CNTNAP3 CNTRL COL11A2 COL17A1 COL22A1 COL24A1 COL2A1 COL4A1 COL4A2 COL5A1 COL5A2 COL6A1 COLEC10 COLGALT2 COLQ COMMD10 COMP COQ2 CORO1A CORO6 COX18 COX6B2 COXFA4L3 CPA4 CPA6 CPAP CPEB1 CPEB3 CPS1 CPT1B CPT2 CRABP2 CRB2 CREB3L1 CREB3L4 CREBRF CREG2 CRELD2 CRIP1 CRISPLD1 CRLF1 CRMP1 CRNN CRTAC1 CRYAB CRYBG1 CRYBG2 CRYBG3 CRYM CSF3 CSKMT CST1 CST6 CSTF2T CTH CTHRC1 CTNNA2 CTNNAL1 CTSH CTSO CTSS CTSV CUBN CUTC CX3CL1 CXCL1 CXCL10 CXCL16 CXCL5 CXCL6 CXCL8 CXCR4 CXorf49B CYB561 CYB5R5 CYFIP2 CYGB CYP1A1 CYP27C1 CYP2E1 CYP2S1 CYP3A7 CYP4F11 CYP4F3 CYP4V2 CYS1 CYSRT1 CYYR1 DACT2 DAGLA DARS2 DBF4 DBF4B DBNDD1 DCAF12L1 DCDC2 DCHS1 DCK DCLK1 DCLRE1A DCLRE1B DDIAS DDIT3 DDIT4L DDX18 DDX60 DDX60L DEK DENND2C DEPDC1 DEPDC1B DEPDC4 DEPP1 DERL3 DES DET1 DFFB DGKA DGLUCY DHFR DHFR2 DHRS12 DHX58 DIAPH3 DIO2 DIRAS1 DKK1 DLGAP5 DLL1 DMC1 DMD DMKN DNA2 DNAAF11 DNAI3 DNAJB4 DNAJC22 DNAJC9 DNASE1L1 DNHD1 DNM3 DNMT1 DOC2B DOCK1 DOCK2 DOK6 DOK7 DONSON DPP4 DPP6 DPPA4 DPY19L2 DPY19L3 DPYSL4 DPYSL5 DRC10 DSC3 DSCC1 DSG3 DSG4 DSN1 DTL DTWD2 DTX3L DTYMK DUOX1 DUSP2 DUSP5 DUSP9 DUT DYRK3 DZIP1L E2F1 E2F2 E2F8 EBF4 ECT2 EDAR EDN1 EDN2 EDNRB EEF1AKMT2 EEF1AKMT3 EEIG1 EEPD1 EFCAB11 EFHB EFHD2 EFNA3 EFNB3 EFR3A EFR3B EGR1 EGR2 EGR3 EIF4G2 ELAC1 ELAPOR1 ELAPOR2 ELF5 ELFN2 ELOVL2 EMC3 EME1 EMILIN1 EMP2 ENO2 ENOX1 ENPEP ENPP1 ENPP5 ENTREP3 EPB41L2 EPHA5 EPHA6 EPHA7 EPHX1 EPOP EPS8L1 EPSTI1 ERAP1 ERCC6L ERFE ERICH3 ERLIN1 ERLN ERP27 ERV3-1 ERVMER34-1 ESCO2 ESM1 ESPL1 ESRP1 ESRRG ETFBKMT ETV1 EVC EWSR1 EXO1 EXOSC8 EXTL2 EZH2 F2RL2 FAAH FAAH2 FAAP24 FAHD2B FAM107A FAM111A FAM111B FAM114A2 FAM131C FAM156A FAM3B FAM47E FAM81A FAM89A FANCA FANCB FANCC FANCD2 FANCF FANCG FANCI FANCM FAP FAR2 FBLN1 FBLN2 FBLN5 FBP1 FBXL22 FBXO2 FBXO27 FBXO4 FBXO43 FBXO44 FBXO48 FBXO5 FBXW10B FBXW4 FBXW8 FCGBP FDXR FEN1 FERMT1 FETUB FGF11 FGF13 FGF9 FGFBP1 FGFR3 FGGY FH FHDC1 FIBIN FIGNL1 FIRRM FLG FLI1 FLVCR2 FLYWCH1 FMNL3 FMO4 FN3K FNDC1 FNDC10 FNTB FOLH1 FOS FOXA1 FOXA2 FOXA3 FOXD4 FOXJ1 FOXM1 FOXQ1 FOXRED2 FOXS1 FPGT FREM2 FRMD4B FRMPD1 FSAF1 FST FTCDNL1 FTH1 FTL FUOM FUS FUT2 FXYD2 FZD1 FZD10 FZD2 G6PD GABPA GABPB2 GABRP GAD1 GADD45A GAL GAL3ST1 GAL3ST4 GALC GALNT16 GALNT3 GALNT4 GAMT GAP43 GAS1 GAS2L3 GAS7 GBP3 GBP4 GCKR GCLC GCLM GCNT4 GDF15 GDNF GDPD1 GEM GEN1 GET1-SH3BGR GFAP GGACT GID4 GINS1 GINS2 GINS3 GINS4 GIT1 GJA1 GJA4 GJB1 GJB2 GJB5 GLCCI1 GLI4 GLIPR1 GLIS1 GLRX GLS2 GLT8D2 GLYATL1 GNA13 GNB1L GNGT2 GNPDA2 GOLGA1 GOLT1A GORAB GPAM GPC1 GPC3 GPC6 GPER1 GPM6A GPN1 GPR132 GPR141 GPR146 GPR155 GPR68 GPRC5B GPSM2 GPX2 GPX3 GPX7 GRAMD1C GRAMD2A GREM1 GRHL2 GRIP2 GRK3 GSG1 GSPT2 GSR GSTA4 GSTCD GSTM2 GSTM3 GTF2H2C_2 GTF2I GTF2IRD2 GTF2IRD2B GTSE1 GUCY1A1 GUCY1A2 GUCY1B1 GUF1 GXYLT2 GYG2 H1-0 H1-10 H1-2 H2AC18 H2AC19 H2AC20 H2AC25 H2AC6 H2AC8 H2AX H2AZ1 H2AZ2 H2BC11 H2BC12 H2BC12L H2BC21 H2BC4 H2BC5 H2BC8 H2BC9 H3C4 H3C6 H4C8 H6PD HABP2 HADH HAL HAPLN3 HASPIN HAT1 HAUS1 HAUS4 HAUS5 HAUS7 HAUS8 HAVCR1 HAVCR2 HBD HCAR1 HEBP1 HECW2 HELLS HELZ2 HEMK2 HERC6 HES1 HES6 HEY1 HHEX HIRIP3 HIVEP3 HJURP HLA-DMB HLA-DOA HLA-DPA1 HLA-DPB1 HLA-DQB1 HLA-DRB1 HLA-F HMGB1 HMGB2 HMGB3 HMGCS1 HMGN2 HMGN3 HMGN5 HMMR HMOX1 HMSD HNF1A HNF4G HNMT HNRNPA2B1 HNRNPAB HNRNPF HNRNPH2 HNRNPM HOGA1 HOOK1 HOPX HOXB5 HOXB6 HOXB9 HOXD8 HPF1 HRAS HRCT1 HRNR HROB HS3ST2 HS6ST3 HSF4 HSH2D HSPA4L HSPA5 HSPB2 HTRA1 HUNK HYLS1 ICAM1 ICAM4 IDO1 IFI27 IFI35 IFI44L IFIH1 IFIT1 IFIT2 IFIT3 IFIT5 IFNE IFT56 IFT70A IGF2 IGFBP1 IGFBP5 IGFBPL1 IGFL1 IGFLR1 IGFN1 IGSF3 IGSF8 IGSF9B IKBKE IL12A IL13RA2 IL15RA IL17C IL18 IL18R1 IL1A IL1B IL1R1 IL1R2 IL1RAP IL21R IL23A IL27RA IL33 IL33R IL36R IL4R IL7R ILDR1 IMPA2 INA INAFM2 INCENP ING3 INHBA INKA2 INO80B INPP5D IP6K2 IPO11 IQCH IQCK IQCN IQGAP3 IQSEC2 IRAK1BP1 IRAK2 IRF1 IRF6 IRF8 IRX3 IRX5 IRX6 ISG20 ISLR ISM1 ITGA11 ITGA4 ITGA6 ITGB3BP ITGB4 ITGB6 ITGB7 ITM2A ITPR2 IVL JAG2 JAM3 JPH2 JPH3 JSRP1 JUNB KANK3 KBTBD11 KBTBD7 KCNA5 KCNAB1 KCNE4 KCNF1 KCNIP1 KCNJ12 KCNJ15 KCNJ4 KCNJ8 KCNK15 KCNK2 KCNK5 KCNK9 KCNS3 KCNT2 KCTD14 KCTD3 KDM5D KIAA0040 KIAA0408 KIAA0825 KIAA1549L KIF11 KIF12 KIF14 KIF15 KIF16B KIF17 KIF18A KIF18B KIF1A KIF20A KIF20B KIF22 KIF23 KIF24 KIF26A KIF2C KIF4A KIF4B KIFC1 KIRREL3 KISS1 KIT KL KLF10 KLF2 KLF4 KLF9 KLHDC7A KLHDC7B KLHL14 KLHL21 KLHL22 KLHL30 KLHL9 KLK10 KLK6 KLK7 KMO KNL1 KNTC1 KPNA2 KRT13 KRT14 KRT15 KRT16 KRT17 KRT33B KRT34 KRT5 KRT6A KRT81 KRT9 KRTAP17-1 KRTAP2-3 KRTAP3-1 LACC1 LAMA4 LAP3 LARP6 LAYN LCAT LCK LCMT2 LCN2 LDAH LDLR LDLRAD2 LEF1 LENG9 LEPR LETMD1 LFNG LGALS1 LGALS7B LGALS9 LGI2 LGR5 LGR6 LHFPL3 LHX6 LIG4 LIMD2 LIN28A LIN7B LIN9 LIPC LIPE LIPT2 LIX1 LMF1 LMNB1 LMNB2 LMO4 LMO7 LNP1 LOC102723475 LOC102723996 LOC112694756 LOX LOXL2 LOXL4 LPIN3 LPL LRATD1 LRCH2 LRG1 LRP1 LRP5 LRR1 LRRC17 LRRC2 LRRC25 LRRC3 LRRC31 LRRC32 LRRC36 LRRC75A LRRC8B LRRCC1 LRRN1 LRRN2 LRRN4CL LSM3 LSM5 LSM6 LSR LTB LTB4R LURAP1 LURAP1L LXN LY6G5B LY6K LY75 LY96 LYAR LYL1 LYPD3 LZTS1 LZTS3 MAB21L4 MACC1 MACIR MACROD2 MACROH2A2 MAD2L1 MAFA MAFG MAGEH1 MAMDC4 MAMLD1 MAN2B1 MANEA MANSC1 MAOB MAP1A MAP1LC3A MAP2 MAP2K6 MAP3K10 MAP3K5 MAP7D2 MAPK11 MAPK15 MAPRE2 MARCHF10 MARK4 MASP1 MAST1 MASTL MATN2 MATN3 MBLAC2 MBNL3 MC4R MCEE MCF2L MCM10 MCM2 MCM3 MCM4 MCM5 MCM6 MCM7 MCM8 MCRIP2 MCUB MDH1B MED20 MEDAG MEGF11 MEGF6 MELK MELTF MEOX1 MERTK MEST METAP1D METTL25 METTL27 MFAP5 MGARP MGAT3 MGME1 MGP MIB2 MICALL1 MIDEAS MILR1 MIOS MIS12 MIS18A MIS18BP1 MKI67 MKRN2OS MLKL MLXIPL MMAB MME MMP11 MMP16 MMP19 MMP7 MMS22L MMUT MND1 MNS1 MOB3B MOB3C MOCS1 MOK MPHOSPH9 MPZ MRAP2 MRC2 MROH6 MSC MSH5 MSMP MSRA MST1R MT1A MT1G MT1M MT1X MT3 MTBP MTFR2 MTMR1 MTMR11 MTRR MUC1 MUC20 MVB12B MX1 MX2 MXI1 MXRA5 MYB MYBL2 MYCN MYO16 MYO3A MYO3B MYOCD MYOM2 MYOM3 MYRIP N4BP3 NAAA NAF1 NALF2 NAP1L2 NASP NCAM1 NCAPD2 NCAPD3 NCAPG NCAPG2 NCAPH NCCRP1 NCF2 NCMAP NDC1 NDC80 NDNF NDUFC2-KCTD14 NEBL NECAB3 NECTIN4 NEDD4 NEFM NEIL3 NEK2 NEMP2 NENF NES NETO1 NEURL1B NFATC1 NFATC2 NFIL3 NFIX NFKB1 NFKBIA NGEF NGF NHS NID1 NID2 NIF3L1 NIM1K NKD1 NKX6-2 NLGN1 NLGN4X NLRP10 NLRP3 NMI NMU NMUR2 NNAT NOG NOX5 NOXA1 NPAS3 NPC1L1 NPFF NPFFR2 NPIPA2 NPIPA3 NPIPA8 NPNT NPR2 NPTX1 NPW NPY1R NQO1 NR0B1 NR0B2 NR1D2 NR4A3 NRG1 NRGN NRIP3 NSMCE4A NSUN6 NT5C NT5DC3 NTM NTN1 NUBP1 NUBPL NUDT1 NUF2 NUP107 NUP210 NUP35 NUP37 NUP62CL NUPR1 NUSAP1 NXPH4 NYAP1 OAS1 OAS2 OAS3 OBI1 OGFOD2 OGG1 OIP5 OLAH OLFML2A OLFML2B OMA1 ONECUT3 ORAI2 ORC1 ORC6 OSBPL5 OSCAR OSGEP OSGIN1 OSR1 OTX2 OXCT1 P2RX4 P2RX5 P2RY2 PABIR3 PACC1 PACSIN1 PACSIN3 PAK6 PALM3 PALMD PAN2 PANX2 PAPLN PAQR4 PAQR7 PAQR8 PARD6G PARM1 PARP1 PARP4 PARP9 PARPBP PASK PAX6 PBDC1 PBK PCDH1 PCDH10 PCDH17 PCDH18 PCDH20 PCDH9 PCDHB5 PCDHGA11 PCDHGB5 PCDHGB6 PCDHGB7 PCLAF PCOLCE2 PCSK5 PCSK6 PCSK9 PCTP PDE2A PDGFB PDGFD PDGFRB PDIA4 PDIA5 PDK3 PDK4 PDSS1 PDZD2 PDZK1 PDZRN3 PELI3 PER3 PET117 PEX11G PEX12 PEX6 PFAS PGBD3 PGBD5 PGCKA1 PGD PGM5 PHACTR3 PHEX PHF1 PHF11 PHF14 PHF19 PHLDA2 PHLDA3 PHLDB3 PHOSPHO2-KLHL23 PHYHD1 PHYHIP PHYHIPL PI3 PI4K2B PIDD1 PIEZO1 PIEZO2 PIF1 PIGR PIGW PIM1 PIMREG PKDCC PKHD1 PKIB PKMYT1 PKP1 PKP3 PLA2G10 PLA2G2F PLA2G4C PLA2G4F PLAAT4 PLCD1 PLCH1 PLCXD2 PLCXD3 PLEKHA4 PLEKHD1 PLEKHG4B PLEKHO1 PLK1 PLK3 PLK4 PLP2 PLPP3 PLPP4 PLTP PLXDC2 PLXNB3 PLXNC1 PM20D2 PMEL PMP22 PMVK PNMA2 PNOC POC1A POC1B-GALNT4 PODN PODNL1 POGLUT1 POGLUT3 POLA1 POLA2 POLD1 POLD3 POLE POLE2 POLI POLQ POLR3B POSTN POT1 POU2F3 PPA2 PPARGC1A PPBP PPCS PPFIA4 PPFIBP2 PPIH PPM1D PPM1E PPME1 PPP1R13L PPP1R15A PPP1R1A PPP1R21 PRC1 PRDM1 PRDM16 PRDM8 PRDX1 PRELID3A PRIM1 PRIMPOL PRKCQ PRMT6 PROCR PRODH PROM1 PROM2 PRR11 PRR15L PRRT2 PRRX2 PRSS16 PRSS27 PRSS35 PRSS53 PRTFDC1 PRUNE1 PRX PSD PSEN2 PSG4 PSG5 PSIP1 PSMB10 PSMB8 PSMB9 PSMC3IP PSRC1 PTAFR PTCHD1 PTER PTGER2 PTGIS PTGR3 PTGS1 PTGS2 PTHLH PTK2B PTK6 PTMA PTPN18 PTPN22 PTPN3 PTPRB PTPRG PTPRN PTPRR PTPRZ1 PTX3 PUDP PXDN PXMP2 PXMP4 PYCR3 PYROXD2 QNG1 QPCTL RAB11FIP4 RAB17 RAB19 RAB27A RAB36 RAB38 RAB3A RAB7B RACGAP1 RAD18 RAD21 RAD51 RAD51AP1 RAD51B RAD54B RAD54L RAG1 RAMP1 RAP1GAP RAP2C RARRES1 RARRES2 RASA3 RASGEF1B RASGRP3 RASL11A RASL11B RASSF8 RBL1 RBM12 RBM14 RBM20 RBM24 RBM3 RBP7 RDH10 RDH13 RDM1 RECQL RECQL4 REEP2 RENBP REXO5 RFC2 RFC3 RFC4 RFC5 RFESD RFNG RGL3 RGMA RGMB RGN RGPD1 RGS2 RGS5 RHBDL1 RHBDL2 RHEX RHOU RIBC2 RIF1 RIMKLA RINL RIPPLY3 RMDN1 RMI1 RMI2 RMND1 RNASEH2A RNASEL RND3 RNF145 RNF19B RNF207 RNF208 RNF212 RNF213 RNF24 RNF39 RNLS ROM1 ROPN1L ROR1 ROR2 RORA RPA2 RPA3 RPEL1 RPL39L RPP25 RPS27 RPS6KA2 RRAD RRAGB RRM1 RRM2 RSPO3 RTKN2 RTL6 RTN1 RTN4R RTN4RL2 RTP4 RUMY1 RUMY2 RUMY3 RUMY4 RUNDC3A RYR3 S100A2 S100A4 S100P S1PR3 SAA1 SAA2 SACK1D SAMD11 SAMD13 SAMD15 SAMD5 SAMD9L SAMHD1 SAPCD2 SASS6 SAT2 SBK2 SBSPON SCAND3 SCFD2 SCG5 SCGB1A1 SCLT1 SCLY SCML2 SCN1B SCN3A SCN3B SCRN1 SCYL1 SDHAF3 SDK2 SEC14L6 SELP SEMA3B SEMA3D SEMA3G SEMA4B SEMA4G SEMA6B SEMA6C SEMA6D SEPTIN7 SERHL2 SERP2 SERPINA1 SERPINA3 SERPINA5 SERPINA6 SERPINB2 SERPINB5 SERPINB7 SERPINB8 SERPINF2 SERPING1 SERPINH1 SERTAD4 SETDB2-PHF11 SFMBT1 SFN SFPQ SFRP4 SFTA2 SFXN2 SFXN3 SFXN5 SGK2 SGK3 SGMS2 SGO1 SGO2 SGPP2 SGTB SH2B2 SH2D2A SH2D3A SH2D4A SH3GL2 SH3RF2 SH3RF3 SHANK2 SHC2 SHCBP1 SHH SHMT1 SHQ1 SHTN1 SIGLEC15 SIK1 SIPA1L2 SIRT4 SIRT7 SKA1 SKA2 SKA3 SKP2 SLAMF7 SLC10A7 SLC11A1 SLC14A1 SLC15A2 SLC16A4 SLC16A5 SLC16A7 SLC17A1 SLC17A3 SLC17A5 SLC24A1 SLC25A13 SLC25A35 SLC25A40 SLC25A45 SLC27A2 SLC29A4 SLC2A10 SLC2A3 SLC2A8 SLC2A9 SLC34A2 SLC35A4 SLC37A3 SLC38A4 SLC3A1 SLC3A2 SLC41A2 SLC43A2 SLC43A3 SLC44A4 SLC49A3 SLC4A4 SLC4A8 SLC52A1 SLC52A3 SLC67A1 SLC68A1 SLC6A13 SLC6A17 SLC6A20 SLC7A11 SLC7A14 SLC7A7 SLC7A8 SLC8A2 SLC9A2 SLC9A4 SLCO2A1 SLCO3A1 SLCO4C1 SLFN11 SLFN12 SLFN13 SLIT2 SLIT3 SLPI SMAD6 SMARCA2 SMARCD3 SMC1A SMC2 SMC4 SMIM32 SMIM5 SMPD3 SMPD4 SMPDL3A SMURF2 SNAI1 SNED1 SNTA1 SNX10 SNX15 SNX29 SOCS1 SOD2 SORCS2 SORL1 SOSTDC1 SOX2 SOX6 SP6 SPA17 SPAG5 SPANXN3 SPATA13 SPATA17 SPATA31H1 SPATA7 SPC24 SPC25 SPDL1 SPEG SPIN4 SPINK1 SPOCK1 SPOCK3 SPP1 SPRR2A SPRR2D SPRR3 SPSB3 SPTB SPTLC3 SRBD1 SRD5A1 SRMS SRPX2 SRSF1 SRSF2 SRSF3 SRSF6 SRSF7 SRXN1 SSH3 ST3GAL6 ST6GAL2 ST6GALNAC1 ST8SIA4 STAG1 STAMBPL1 STARD5 STAT1 STEAP1 STEAP4 STIL STING1 STK17A STMN3 STOM STOML1 STRA6 STS STX11 STXBP6 SUCLG2 SUCNR1 SUGCT SULF1 SULT2B1 SUMF1 SUN2 SUPT16H SUSD3 SUV39H1 SUV39H2 SVIL SYNE4 SYNGR3 SYNPO SYNPO2L SYP SYT12 SYT16 TACC3 TAF7L TAF9B TAGLN TAGLN3 TALDO1 TANK TAP2 TAPBP TAPBPL TASP1 TBC1D3D TBC1D3F TBC1D3I TBC1D3L TBCCD1 TBCD TBCK TBKBP1 TBX2 TBXA2R TCEA3 TCERG1L TCF19 TEDC1 TEDC2 TENT5A TENT5C TESC TESK1 TESK2 TESMIN TFAP2B TFAP2C TFAP2E TFDP1 TFEC TGFBR3 TGIF2 TGM1 THAP12 THAP9 THBS1 THEMIS2 THNSL2 THSD4 THSD7A THY1 TIAM1 TIE1 TIMELESS TIMP4 TINAG TINCR TIPARP TIPE3 TIPIN TIRAP TJP2 TK1 TK2 TKT TLR3 TM4SF19 TMC4 TMC5 TMCC2 TMCO4 TMEM121 TMEM125 TMEM128 TMEM132A TMEM132B TMEM150C TMEM151A TMEM154 TMEM163 TMEM170B TMEM18 TMEM184A TMEM225B TMEM233 TMEM237 TMEM255B TMEM265 TMEM59L TMEM63B TMEM74B TMEM8B TMEM92 TMIE TMPO TMPRSS13 TMPRSS2 TMPRSS3 TMSB15A TMT1B TNF TNFAIP2 TNFAIP6 TNFRSF11B TNFRSF18 TNFRSF19 TNFRSF25 TNFRSF6B TNFRSF9 TNFSF10 TNFSF15 TNFSF18 TNFSF9 TNNT2 TNS3 TOE1 TONSL TOP2A TOP3B TOX2 TP53 TP53I3 TPCN1 TPM1 TPPP TPX2 TRA2A TRA2B TRAF1 TRAIP TRANK1 TRIL TRIM14 TRIM29 TRIM47 TRIM5 TRIM55 TRIM6 TRIM65 TRIM71 TRIOBP TRIP13 TROAP TRPM8 TRPV2 TRPV4 TSC22D3 TSHZ1 TSHZ2 TSKU TSLIG3A TSLP TSPAN11 TSPAN12 TSPAN15 TSPAN18 TSPAN4 TSPAN7 TTC27 TTC32 TTK TTLL11 TUB TUBA1B TUBA4A TUBB4A TUBB8B TUBGCP3 TXK TXNDC5 TXNIP TXNRD1 TXNRD3 TYMP TYMS TYRO3 UAP1L1 UBA7 UBD UBE2C UBE2S UBE2T UBR7 UBXN1 UBXN10 UCHL1 UGT1A6 UGT2B17 UGT8 UHRF1 ULBP3 UNC5A UNC5CL UPK2 UPK3B UPK3BL1 UPK3BL2 UQCC5 URB2 USP1 USP13 USP18 UST UTP14C UTP20 UTRN VASH1 VASH2 VAT1L VAV3 VCAM1 VEGFA VGF VGLL1 VIL1 VILL VNN1 VPS37D VRK1 VSTM2L VSTM4 VTCN1 VWA1 VWA2 VWA5A VWA5B2 VWCE VWDE VWF WBP11 WBP2 WDR17 WDR62 WDR76 WDR83 WDR89 WFDC2 WIPF1 WIPF3 WNT10A WNT11 WNT2B WNT5A WNT5B WNT9A WT1 WWOX XAF1 XKR4 XRCC2 XRCC3 YJEFN3 YOD1 YPEL4 YWHAH ZBED2 ZBED3 ZBED6 ZBTB38 ZC3H11B ZC4H2 ZDHHC13 ZDHHC15 ZDHHC18 ZFAND2A ZFPM1 ZFPM2 ZFY ZGRF1 ZKSCAN7 ZMAT1 ZMYM1 ZMYND10 ZMYND11 ZMYND15 ZNF107 ZNF114 ZNF124 ZNF16 ZNF184 ZNF214 ZNF215 ZNF219 ZNF22 ZNF277 ZNF300 ZNF311 ZNF367 ZNF385A ZNF385B ZNF391 ZNF397 ZNF43 ZNF446 ZNF449 ZNF467 ZNF469 ZNF483 ZNF518A ZNF519 ZNF546 ZNF547 ZNF551 ZNF556 ZNF581 ZNF587B ZNF611 ZNF614 ZNF619 ZNF620 ZNF667 ZNF675 ZNF680 ZNF681 ZNF684 ZNF695 ZNF714 ZNF718 ZNF724 ZNF726 ZNF736 ZNF76 ZNF763 ZNF785 ZNF79 ZNF799 ZNF804A ZNF85 ZNF853 ZNF862 ZRANB3 ZW10 ZWILCH ZWINT

Column: crc-22-0340-s07.xlsx-Supplementary_Table_S2-Unnamed_1
Caption: gene ontologies are direct transcriptional targets of the oxidative stress response transcription factor, NRF2 (**Supplementary Table S2**)  Significantly upregulated oxidative stress response genes by pevonedistat  Click here for additional data file
Genes (17): AKR1B10 AKR1C1 ALDH1A1 CTH CYP2S1 CYP4F11 CYP4F3 FDXR G6PD GCLC GCLM GPX2 GPX3 HMOX1 NQO1 SRXN1 TXNRD1
